Gene lists read by software from the paper's tables and supplementary files (Rummagene). Names were converted to human gene symbols, whatever the organism studied; row order is not kept.

Genes (10): BHMT, CBS, DNMT1, DNMT3A, HAS2, MTR, NANOG, POU5F1, TEAD4, TNFAIP6
Column: 41598_2022_25083_MOESM1_ESM.pdf-0-Genes
Caption: by Primer 3 program (http://primer3.ut.ee/) and their characteristics are listed in supplementary information (Table **S1**)  Supplementary Tables

Paper: PMC9712338
